Paper: PMC12891733
Source: Rummagene, which extracts columns of genes from supplementary tables. Genes are given as human symbols even where the study used another organism, and not in the table's order.

Column: 41467_2026_68324_MOESM1_ESM.pdf-2-Cluster
Genes (15): NCAM1 TIGIT CD7 CD2 CD19 CCR7 HAVCR2 CTLA4 CD8A CXCR3 LAG3 CCR6 CD274 KLRK1 CD4

Column: 41467_2026_68324_MOESM1_ESM.pdf-14-MKI67
Genes (7): LEF1 ITGB1 LAG3 IL7R TCF7 LRG1 CCR7
